Source: Rummagene, which extracts columns of genes from supplementary tables. Genes are given as human symbols even where the study used another organism, and not in the table's order.

Genes (27): BARX1, CDH1, CDH11, CDH6, DLX2, DLX5, EBF2, FOXD3, GSC, HAND2, LHX6, MITF, NKX3-2, PAX6, PAX7, POU3F3, POU5F1, PRRX1, RUNX2, SIX1, SMN1, SOX10, SOX17, SOX2, SOX9, SP7, TWIST1
Column: 41467_2024_45285_MOESM1_ESM.pdf-3-Target

Genes (7): AXIN2, BARX1, BMP2, BMP4, CDH1, DLK1, DLX2
Column: 41467_2024_45285_MOESM1_ESM.pdf-6-Target

Genes (24): DLX3, DLX5, EBF1, EYA1, FOXD3, FRZB, GAPDH, GSC, HAND2, LHX6, MSX2, NANOG, NKX3-2, PAX6, PAX7, POU3F1, POU3F3, PRRX1, SOX10, TWIST1, WNT1, WNT4, WNT5A, WNT7B
Column: 41467_2024_45285_MOESM1_ESM.pdf-7-Target

Paper: PMC10867012
